Paper: PMC12877062 (part 1 of 2)
Source: Rummagene, which extracts columns of genes from supplementary tables. Genes are given as human symbols even where the study used another organism, and not in the table's order.

Column: 41413_2025_501_MOESM3_ESM.xlsx-Sheet1-Unnamed_2
Genes (5): ACTA2, DYM, MYL9, RGS5, TAGLN

Column: 41413_2025_501_MOESM4_ESM.xlsx-Sheet1-Supplementary_Table_3_References_of_fibrosis-related_genes
Genes (8): COL1A1, COL1A2, COL3A1, COL5A2, DCN, FN1, LUM, POSTN

Column: 41413_2025_501_MOESM5_ESM.xlsx-Tenocyte-gene
Genes (1941): A2M, AAK1, ABCA1, ABCA6, ABCA8, ABCC9, ABHD2, ABHD5, ABI2, ABI3BP, ABL2, ABLIM1, ABRACL, ACADVL, ACAN, ACAP2, ACAP3, ACIN1, ACKR3, ACLY, ACOT13, ACTB, ACTG1, ACTN1, ACVRL1, ACYP1, ADAM10, ADAM12, ADAMTS1, ADAMTS12, ADAMTS4, ADAMTS5, ADAMTS6, ADAR, ADCY3, ADD3, ADGRE5, ADGRG2, ADGRL2, ADH5, ADI1, ADIRF, ADK, ADM, ADSS2, AEBP1, AFF1, AFF4, AGO2, AGO3, AGPAT4, AGRN, AGT, AGTRAP, AHI1, AHNAK, AHR, AK1, AKAP12, AKAP13, AKAP9, AKR1C1, AKR1C2, AKR1C3, ALDH2, AMD1, AMPD2, ANGPTL1, ANGPTL2, ANGPTL4, ANK2, ANK3, ANKH, ANKLE2, ANKRD12, ANKRD28, ANKRD36, ANKRD36C, ANKRD37, ANKS1B, ANO6, ANPEP, ANTXR1, ANXA1, ANXA2, ANXA4, ANXA5, ANXA7, AOPEP, AP2A2, AP2S1, APBB2, APLP2, APOBEC3G, APOC1, APOD, APOE, APOL2, APOL6, AQP1, AR, ARF4, ARF5, ARFGAP1, ARGLU1, ARHGAP1, ARHGAP26, ARHGAP6, ARHGDIB, ARHGEF1, ARHGEF10, ARID1A, ARID1B, ARID4B, ARID5B, ARIH1, ARL2, ARL3, ARL4A, ARL4C, ARL4D, ARL6IP4, ARL6IP5, ARMC9, ASAP1, ASAP2, ASH1L, ASPN, ASXL1, ATF3, ATF7IP, ATM, ATOSA, ATOSB, ATP13A3, ATP1A1, ATP2A2, ATP2B4, ATP5IF1, ATP5MJ, ATP5MK, ATP6V0A1, ATP6V0C, ATP8B2, ATP9B, ATXN2, ATXN2L, ATXN7, AUTS2, AXL, B2M, B4GALT1, BABAM2, BAG3, BASP1, BAX, BAZ2B, BBLN, BBS9, BCAP29, BCAT1, BCL6, BDH2, BDP1, BEX3, BGN, BHLHE40, BICC1, BICD1, BIRC6, BLTP1, BLTP2, BLTP3B, BMERB1, BMP1, BMP4, BMP5, BMP6, BMPR2, BNC2, BNIP3, BOC, BRD2, BRD9, BRI3, BST2, BTAF1, BTBD7, BTG1, BTG2, BZW1, C10orf105, C11orf96, C12orf75, C16orf89, C17orf58, C1GALT1C1, C1QA, C1QTNF1, C1QTNF2, C1QTNF3, C1QTNF4, C1QTNF6, C1R, C1RL, C1S, C1orf54, C2, C3, C6orf62, C7, CA12, CA5B, CA9, CAB39L, CACNA1A, CACNA2D1, CADM1, CADM3, CADPS2, CALD1, CALM1, CALM2, CALR, CAMK2D, CAMK2N1, CAND1, CAPG, CAPS, CAPZB, CARHSP1, CAV1, CAV2, CAVIN3, CBLB, CBR1, CBR3, CCDC102B, CCDC14, CCDC71L, CCDC80, CCDC82, CCDC88A, CCL2, CCN1, CCN2, CCN3, CCN5, CCND1, CCND2, CCNL1, CCNL2, CCPG1, CD109, CD14, CD151, CD24, CD248, CD276, CD302, CD34, CD46, CD47, CD55, CD58, CD63, CD68, CD70, CD74, CD79B, CD81, CD9, CD99, CDA, CDC42BPA, CDC42EP5, CDH11, CDH13, CDH23, CDK12, CDK13, CDK14, CDK17, CDK2AP1, CDK2AP2, CDK5RAP3, CDKN1A, CDKN1C, CDKN3, CDO1, CDON, CEBPB, CEBPD, CELF1, CELF2, CEMIP, CEMIP2, CENPC, CENPX, CEP112, CEP164, CERCAM, CERT1, CFB, CFD, CFH, CFI, CFLAR, CHCHD10, CHD1, CHD2, CHD3, CHD4, CHD8, CHD9, CHI3L1, CHI3L2, CHMP5, CHN1, CHORDC1, CHST11, CHST2, CHSY1, CHSY3, CIB1, CIBAR1, CILP, CILP2, CKB, CLCN7, CLEC11A, CLEC2B, CLEC3B, CLIC1, CLIC2, CLIC5, CLK1, CLOCK, CLTA, CLTC, CLU, CMPK2, CMTM3, CNIH1, CNIH4, CNN2, CNN3, CNOT1, CNP, COL11A1, COL12A1, COL14A1, COL15A1, COL16A1, COL18A1, COL1A1, COL1A2, COL21A1, COL27A1, COL2A1, COL3A1, COL4A1, COL4A2, COL5A1, COL5A2, COL5A3, COL6A1, COL6A3, COL8A1, COL8A2, COLEC12, COMP, COMT, COPA, COPZ2, COTL1, COX17, COX7A1, COX7A2, COX8A, COXFA4L2, CP, CPB1, CPEB4, CPED1, CPLANE1, CPNE8, CPXM1, CPXM2, CRABP2, CREB5, CREBZF, CREG1, CRIM1, CRIP1, CRIP2, CRISPLD1, CRISPLD2, CRLF1, CRTAC1, CRY1, CRYAB, CRYBG3, CSAD, CSF1, CSGALNACT1, CSKMT, CSPG4, CSPP1, CSRNP1, CSRP2, CST3, CTBS, CTHRC1, CTNND1, CTSB, CTSC, CTSD, CTSF, CTSH, CTSK, CTSL, CTSS, CUX1, CWF19L2, CXCL12, CXCL14, CXCL2, CXXC5, CYB5A, CYB5R3, CYBA, CYBRD1, CYGB, CYLD, CYP1B1, CYP27A1, CYP7B1, CYRIA, CYS1, CYSTM1, CZIB, DAAM1, DAB2, DAD1, DBP, DCLK1, DCN, DDX17, DDX18, DDX21, DDX24, DDX3X, DDX3Y, DDX46, DDX5, DDX60, DDX60L, DEFB1, DEK, DENND2B, DENND4A, DEPP1, DGKD, DGKH, DGKI, DGUOK, DIAPH1, DIAPH2, DICER1, DIO2, DIP2A, DIP2C, DIXDC1, DKK3, DLC1, DLG1, DLG2, DLX3, DLX4, DMTF1, DNAJA1, DNAJB1, DNAJB4, DNAJB6, DNM1, DNM1L, DNPH1, DOCK7, DPT, DPYD, DPYSL2, DPYSL3, DSE, DSG2, DST, DSTN, DTD1, DTX3L, DUSP1, DUSP14, DUSP6, DYNC1H1, DYNC1I2, DYNC2I1, DYNLRB1, DYNLT1, DYNLT3, DYSF, EBF1, EBF2, EBF3, ECE1, ECHDC2, ECRG4, EDEM2, EDIL3, EDN3, EDNRA, EEF1A1, EEF1G, EEIG2, EFEMP1, EFEMP2, EFHD2, EFNA5, EGFR, EGR1, EHBP1, EHBP1L1, EID1, EIF2AK2, EIF2S2, EIF3K, EIF4A3, EIF4E, EIF5B, ELAPOR2, ELF1, ELF2, ELK3, ELK4, ELL2, ELOVL1, EMC2, EMID1, EMILIN1, EML1, EML4, EMP1, EMP2, EMP3, ENAH, ENO1, ENO2, ENPP1, ENPP2, EP300, EPAS1, EPHA3, EPHX1, EPN2, EPRS1, EPS8L2, EPSTI1, ERICH1, ERRFI1, ETFB, ETS1, ETV1, ETV6, EVI2A, EWSR1, EXOC6B, EXT1, EZR, F5, FABP3, FABP5, FADS3, FAM133B, FAM162A, FAM177A1, FAM180A, FAM180B, FAM20C, FARP1, FAT1, FBLN1, FBLN2, FBLN5, FBLN7, FBN1, FBXL7, FBXO11, FCGRT, FGF10, FGF18, FGF2, FGF7, FGFBP2, FGFR1, FGFR2, FGL2, FHIP2B, FHL1, FILIP1L, FKBP1A, FKBP2, FKBP4, FKBP9, FLNA, FLRT2, FMOD, FN1, FNBP4, FNDC1, FNDC3B, FNIP1, FNIP2, FOS, FOSB, FOSL2, FOXC1, FOXO1, FOXO3, FOXP1, FRMD4B, FRMD6, FRYL, FSCN1, FSTL1, FTH1, FTL, FTO, FUS, FXYD1, FXYD5, FXYD6, FYN, FZD4, FZD8, G0S2, G3BP1, GAB1, GABARAP, GABARAPL2, GABRA4, GADD45A, GADD45B, GADD45GIP1, GALK1, GALNT1, GALNT10, GALNT15, GALNT18, GAP43, GAPDH, GARRE1, GAS1, GAS6, GAS7, GASK1B, GBP1, GBP2, GBP3, GCC2, GEM, GFPT1, GFPT2, GGA1, GGT5, GHR, GJA1, GLG1, GLIPR1, GLIPR2, GLIS3, GLRX, GLS, GLT8D2, GLUL, GMPR, GNG10, GNG12, GNG5, GNPNAT1, GOLGA2, GOLGA3, GOLGA4, GOLGA8A, GOLGB1, GOLM1, GOLM2, GON4L, GPATCH2, GPATCH2L, GPC6, GPCPD1, GPHN, GPM6A, GPNMB, GPRC5A, GPSM1, GPSM2, GPX4, GRK5, GRN, GSDMD, GSN, GSTP1, GTF2I, GTF3C1, GUCY1A1, GUCY1B1, GUK1, GULP1, GXYLT2, GYPC, H1-0, H1-10, H2AJ, H2AX, H2AZ1, H2AZ2, H3-3A, H3-3B, H4C3, HAGH, HAPLN3, HAPSTR1, HAS1, HAS2, HBEGF, HCFC1R1, HDAC7, HECTD4, HECW2, HEG1, HELZ2, HERC2, HERC4, HERC5, HERC6, HES1, HES4, HEXIM1, HGS, HGSNAT, HHIP, HIC1, HIGD1A, HILPDA, HINT2, HIVEP1, HLA-A, HLA-B, HLA-C, HLA-DPB1, HLA-DRA, HLA-DRB1, HLA-E, HLA-F, HMCN1, HMG20A, HMGN1, HMGN2, HMGN3, HNRNPA1, HNRNPA2B1, HNRNPC, HNRNPH1, HNRNPU, HOMER3, HOOK2, HOXD8, HP1BP3, HSD11B1, HSD17B11, HSD3B7, HTRA1, HTRA3, HYCC1, IARS1, ICAM1, ID1, ID3, ID4, IDH1, IDS, IER2, IER3, IER5, IER5L, IFI16, IFI27, IFI27L2, IFI35, IFI44, IFI44L, IFI6, IFIH1, IFIT1, IFIT2, IFIT3, IFIT5, IFITM1, IFITM2, IFITM3, IFNGR1, IFRD1, IFT25, IGF1, IGFBP3, IGFBP4, IGFBP5, IGFBP6, IGFBP7, IL13RA2, IL18BP, IL1R1, IL32, IL4I1, IL4R, IL6, IL6ST, ILF3, IMMP2L, INAFM1, INHBA, INPPL1, INTS3, INTS6, INTU, IPMK, IQGAP1, IRF1, IRF7, IRF9, ISG15, ISG20, ISLR, IST1, ITCH, ITGA10, ITGA11, ITGA5, ITGA6, ITGAV, ITGB1, ITGB5, ITGB8, ITGBL1, ITM2A, ITM2B, ITPR3, IVNS1ABP, JAG1, JAK1, JAK2, JAM2, JAZF1, JMJD1C, JUN, JUNB, JUND, KANK2, KANSL1, KAZN, KCNE4, KCNK2, KCNMA1, KCNN4, KCNT2, KCTD12, KDELR1, KDELR2, KDELR3, KDM2A, KDM3A, KDM6B, KDM7A, KHDRBS3, KIAA0040, KIAA0930, KIAA1217, KIF1B, KIF22, KIF5C, KITLG, KLC1, KLF10, KLF12, KLF2, KLF3, KLF4, KLF6, KLF7, KLF9, KMT2A, KMT2C, KMT2E, KPNA6, KRAS, KREMEN1, KRT10, KTN1, LAG3, LAMA2, LAMA4, LAMB1, LAMP2, LAMTOR1, LAP3, LAPTM4A, LARGE1, LARP1, LARP4, LARS1, LBH, LDAF1, LDB2, LDHA, LDHB, LDLR, LENG8, LGALS1, LGALS3, LGALS3BP, LGALS9, LGI2, LGMN, LHFPL2, LHFPL6, LIMA1, LIMCH1, LMCD1, LMNA, LMO4, LNPEP, LNX1, LONP2, LOX, LOXL1, LOXL2, LPCAT2, LRCH3, LRMDA, LRP1, LRRC15, LRRC17, LRRC4C, LRRFIP1, LSAMP, LTBP1, LTBP2, LTBP3, LTBP4, LUC7L, LUC7L3, LUM, LXN, LY6E, LY96, LYNX1, LZTR1, MACF1, MACROH2A1, MAF, MAFB, MAFF, MAFG, MAGED2, MAGI2, MAGI3, MAML2, MAN1A1, MAN2A1, MAN2C1, MAP1B, MAP1LC3A, MAP1LC3B, MAP3K12, MAP3K2, MAP3K4, MAP3K8, MAP4, MAP4K4, MARCHF2, MARCHF3, MARCHF6, MARCHF7, MARCKS, MARCKSL1, MARK3, MAT2A, MATN2, MAVS, MBD5, MBNL1, MCL1, MCM3AP, MDK, MDM2, MDM4, MECP2, MED13L, MED21, MEDAG, MEF2A, METRNL, METTL15, METTL26, MFAP2, MFAP4, MFAP5, MFGE8, MGLL, MGP, MGST1, MGST3, MIA, MICAL2, MICOS10, MIDEAS, MIDN, MIEN1, MIF, MIMS2, MIS18BP1, MKLN1, MLIP, MLLT6, MLXIP, MME, MMP11, MMP13, MMP14, MMP2, MMP3, MON2, MPHOSPH8, MPZL1, MRC2, MRGPRF, MRNIP, MRPL14, MRPL17, MRPL18, MRPL33, MRPS24, MRPS6, MRTFA, MSL1, MSRB1, MT1A, MT1E, MT1G, MT1M, MT1X, MT2A, MTHFD1L, MTMR2, MTREX, MTSS1, MTUS2, MX1, MX2, MXRA5, MXRA7, MXRA8, MYADM, MYC, MYCBP2, MYD88, MYDGF, MYH10, MYH9, MYL6, MYL9, MYLIP, MYO1E, MYO5A, MYO9A, MYO9B, MYOF, MYSM1, N4BP1, N4BP2L2, NAA38, NAALADL2, NABP1, NACA, NAMPT, NAPA, NARS1, NAV1, NAV2, NAV3, NBL1, NCALD, NCBP3, NCKAP5L, NCOA1, NCOA2, NCOA7, NCOR2, NDFIP1, NDN, NDP, NDRG1, NDUFB1, NDUFS8, NDUFV2, NECTIN4, NEGR1, NENF, NET1, NFAT5, NFATC1, NFATC2IP, NFATC4, NFE2L1, NFE2L2, NFE2L3, NFIA, NFIB, NFIC, NFIL3, NFIX, NFKB1, NFKBIA, NFKBIZ, NGEF, NGFR, NHLRC3, NHSL2, NIBAN1, NIBAN2, NID1, NID2, NISCH, NKTR, NLRP1, NMB, NME2, NMI, NMT1, NNMT, NOL3, NOL7, NOP56, NOTCH2, NOTCH3, NOVA1, NPC1, NPC2, NPDC1, NPEPPS, NPHP3, NPM1, NPTN, NR1D1, NR2F2, NR3C1, NR4A1, NR4A2, NRDE2, NREP, NRN1, NRP1, NRP2, NRXN3, NSD1, NSUN6, NT5DC2, NT5E, NTAN1, NTN4, NTRK2, NUDT4, NUFIP2, NUMA1, NUMB, NUPR1, NXF1, NXPH4, OAF, OAS1, OAS2, OAS3, OASL, OAZ1, ODAD3, ODF2L, OGA, OGN, OGT, OLFML1, OLFML2A, OLFML2B, OLFML3, OMD, OPHN1, OPTN, ORAI3, ORMDL1, OSBPL1A, OSR2, OSTC, OTULIN, P4HA1, P4HA3, P4HTM, PABPC1, PABPC4, PABPN1, PALM2AKAP2, PALMD, PAM, PARD3, PARD3B, PARP10, PARP12, PARP14, PARP9, PAXBP1, PBRM1, PCDH9, PCF11, PCM1, PCMTD1, PCNX4, PCOLCE2, PCSK5, PCSK6, PCSK7, PDCD5, PDE10A, PDE3A, PDE4DIP, PDE5A, PDE7B, PDGFC, PDGFD, PDGFRA, PDGFRB, PDGFRL, PDK4, PDLIM1, PDLIM2, PDLIM3, PDLIM4, PDLIM5, PDPN, PDXDC1, PEAK1, PEBP1, PELI2, PEPD, PFDN5, PFKFB3, PFKP, PGAM1, PGK1, PGM2L1, PHACTR2, PHACTR4, PHB1, PHF11, PHF14, PHF21A, PHLDA1, PHLDA2, PHLDB1, PHLDB2, PHLPP1, PHTF2, PIBF1, PID1, PIEZO1, PIEZO2, PIK3R1, PIK3R3, PINK1, PKD1, PKDCC, PKM, PKN2, PLA2G2A, PLAAT3, PLAAT4, PLAC9, PLAGL1, PLAU, PLAUR, PLCB1, PLCG2, PLCL1, PLCL2, PLEC, PLEKHA1, PLEKHA4, PLEKHA5, PLEKHH2, PLEKHO1, PLIN3, PLK2, PLOD2, PLP2, PLPP1, PLPP3, PLSCR1, PLSCR4, PLTP, PLXDC1, PLXNA1, PLXNA2, PLXNA3, PLXNB2, PLXND1, PMEPA1, PML, PMP22, PNP, PNPT1, PNRC1, PODN, POGZ, POLD2, POLD4, POLG2, POLR1F, POLR2A, POSTN, PPA1, PPDPF, PPFIBP1, PPIA, PPIB, PPIC, PPIL2, PPIP5K2, PPM1K, PPP1CC, PPP1R10, PPP1R12C, PPP1R14B, PPP1R14C, PPP1R15A, PPP4R4, PPP6R2, PRDX1, PRDX4, PRELP, PRG4, PRICKLE1, PRKCA, PRKCE, PRKD1, PRKG1, PRKN, PROCR, PROS1, PRP4K, PRPF8, PRRC2A, PRRC2B, PRRG3, PRRX1, PRRX2, PRSS23, PSAP, PSMA2, PSMA3, PSMA4, PSMB8, PSMB9, PSME1, PSME2, PTAR1, PTBP2, PTCD3, PTGER2, PTGER4, PTGES, PTGFR, PTMA, PTMS, PTN, PTPN13, PTPN14, PTPRA, PTPRD, PTPRE, PTPRF, PTPRG, PTPRS, PTX3, PUM1, PUM3, PXDN, PYCR1, QKI, RAB31, RABAC1, RAD23A, RAF1, RALA, RALGAPA1, RALGDS, RAMP2, RAMP3, RAPH1, RARRES1, RARRES2, RARS1, RASAL2, RASD1, RB1, RBBP4, RBCK1, RBIS, RBM3, RBM33, RBM39, RBM43, RBM5, RBM6, RBMS3, RBMX, RBP4, RCAN1, RCAN2, RCC2, RCN3, REEP5, REL, RELL1, RERE, RERG, RETREG1, REV3L, REXO2, RGCC, RGS10, RGS16, RGS2, RGS3, RHOA, RHOB, RHOBTB3, RHOC, RHOT2, RHOU, RICTOR, RIGI, RIN2, RIPK1, RNASE1, RNASE4, RNASEK, RND3, RNF114, RNF144A, RNF152, RNF168, RNF19A, RNF213, RNF24, RNH1, RNMT, RNPC3, RO60, ROBO1, ROBO2, ROMO1, ROR1, RORA, RRAD, RRAS, RRBP1, RSAD2, RSRC2, RSRP1, RUFY3, RUNX1, RUNX1T1, RUNX2, S100A10, S100A11, S100A13, S100A3, S100A4, S100A6, S1PR3, SACS, SAMD4B, SAMD9, SAMD9L, SAMHD1, SARS1, SASH1, SAT1, SAT2, SBDS, SCARA3, SCARA5, SCARB2, SCARF2, SCG2, SCPEP1, SCRG1, SCX, SDC2, SDCBP, SDK1, SDK2, SEC61B, SECISBP2, SECTM1, SELENOK, SELENOM, SELENOP, SELENOS, SELENOT, SELENOW, SEMA3C, SEMA3D, SEMA3E, SEMA5A, SENP7, SEPTIN11, SEPTIN2, SEPTIN7, SERF2, SERINC1, SERINC5, SERPINA1, SERPINE1, SERPINE2, SERPINF1, SERPING1, SERPINH1, SERTAD1, SERTAD2, SESN3, SET, SETBP1, SETD2, SETD5, SETX, SFPQ, SFRP1, SFRP2, SFRP4, SFSWAP, SFXN5, SGCE, SGIP1, SGK1, SH3BGRL3, SH3KBP1, SH3PXD2A, SH3PXD2B, SHFL, SHISA5, SHPRH, SHTN1, SIK3, SIN3B, SIRAL2, SKIC3, SKIL, SKP1, SLC12A2, SLC15A3, SLC16A3, SLC16A7, SLC17A9, SLC1A1, SLC1A3, SLC20A1, SLC25A37, SLC25A5, SLC25A6, SLC29A1, SLC2A3, SLC2A4RG, SLC35E4, SLC35F1, SLC38A2, SLC39A10, SLC39A14, SLC3A2, SLC40A1, SLC4A7, SLC5A3, SLC7A2, SLC7A8, SLC8B1, SLC9A9, SLC9D1, SLCO3A1, SLFN5, SLIT2, SLN, SLPI, SLURP1, SMARCA4, SMG1, SMIM14, SMIM3, SMOC1, SMOC2, SMPD4, SMTN, SMYD3, SNAI2, SNCG, SNED1, SNRNP70, SNX2, SNX29, SNX9, SOCS1, SOCS3, SOD1, SOD2, SOD3, SORBS2, SOX4, SOX5, SOX9, SP100, SP110, SPARC, SPARCL1, SPATS2L, SPG7, SPHK1, SPIDR, SPON1, SPON2, SPP1, SPPL2A, SPRY1, SPSB1, SPTAN1, SPTBN1, SPTY2D1, SQSTM1, SREK1, SRGAP1, SRGAP2, SRI, SRPX, SRRM2, SRSF3, SRSF7, SSBP2, SSBP4, SSC5D, SSH1, SSPN, SSR2, SSR3, STAG1, STARD9, STAT1, STAT2, STAT3, STAT6, STEAP4, STING1, STK17B, STK3, STK38L, STK4, STOM, STON2, STX2, STXBP6, SUGP2, SULF2, SUN1, SUSD2, SVEP1, SVIL, SYBU, SYNC, SYNDIG1, SYNE1, SYNE3, SYNJ2, SYNPO, SYNRG, SYTL2, TACC1, TAF1D, TAF4B, TAGLN, TAGLN2, TAMALIN, TANC2, TAOK1, TAP1, TAP2, TAPBP, TARS1, TARS3, TASP1, TAX1BP3, TBC1D9B, TCF12, TCF25, TCF4, TCF7L2, TEAD1, TENM4, TENT4A, TES, TFDP2, TFPI, TFRC, TGFBI, TGFBR2, THBS1, THBS2, THBS3, THBS4, THEMIS2, THOC1, THRB, THY1, TIA1, TIAM2, TIMP1, TIMP2, TIMP3, TIMP4, TIPARP, TLE4, TLE5, TLR3, TM4SF1, TMBIM4, TMED9, TMEM100, TMEM108, TMEM119, TMEM135, TMEM140, TMEM176A, TMEM176B, TMEM196, TMEM204, TMEM259, TMEM47, TMEM59, TMEM98, TMOD1, TMSB10, TMSB4X, TMT1A, TNC, TNFAIP2, TNFAIP3, TNFAIP6, TNFRSF11B, TNFRSF12A, TNFSF10, TNFSF13B, TNFSF9, TNRC6A, TNRC6B, TNRC6C, TNS1, TNXB, TOB2, TOMM6, TOP1, TP53I3, TPI1, TPM1, TPM2, TPM4, TPPP3, TPST1, TPT1, TRA2B, TREM1, TRIM13, TRIM22, TRIM25, TRIM38, TRIM47, TRIM69, TRIM8, TRIO, TRIP10, TRPM7, TRRAP, TSC1, TSC2, TSC22D1, TSC22D2, TSC22D3, TSHZ2, TSPAN2, TSPO, TSPYL2, TTC14, TTC17, TTC19, TTC28, TTC7A, TTC9, TTYH3, TUBA1A, TUBB, TUBB2B, TULP4, TUT4, TUT7, TWIST1, TXN, TXNDC17, TXNIP, TYMP, TYROBP, U2AF1, UACA, UAP1, UBA52, UBA6, UBAP2L, UBB, UBE2E2, UBE2E3, UBE2L6, UBE2S, UBE2W, UBR1, UBR2, UBR4, UBR5, UGCG, UGDH, UGP2, UHRF2, ULK1, UNC93B1, UPF2, USP15, USP18, USP34, USP8, UST, UTRN, UVRAG, VAMP2, VAMP3, VAMP5, VCAM1, VCAN, VCL, VDAC1, VDAC2, VEGFA, VEGFB, VEZT, VGLL3, VGLL4, VIM, VIT, VKORC1, VMP1, VPS13A, VPS13B, VPS13C, VPS13D, VSIG10L2, VSIR, VWA1, WARS1, WDFY1, WDFY2, WDR11, WDR73, WDR83OS, WRN, WSB1, WTAP, WWOX, WWTR1, XAF1, XIAP, XRRA1, YEATS2, YIF1A, YME1L1, YPEL2, YWHAH, YWHAQ, ZBTB20, ZBTB7A, ZBTB7C, ZC3H12B, ZC3HAV1, ZCCHC24, ZCCHC8, ZDHHC14, ZDHHC21, ZEB2, ZFAND3, ZFAND5, ZFC3H1, ZFHX3, ZFHX4, ZFP36, ZFP36L1, ZFP36L2, ZFPM2, ZFYVE16, ZHX2, ZMYM2, ZNF106, ZNF207, ZNF217, ZNF280D, ZNF385A, ZNF385B, ZNF451, ZNF638, ZNF704, ZNFX1, ZRANB2, ZSWIM6, ZSWIM8, ZZEF1

Column: 41413_2025_501_MOESM5_ESM.xlsx-SMC-gene
Genes (1452): A2M, ABCC9, ABHD2, ABI3BP, ABRACL, ABTB1, ABTB3, ACAN, ACBD3, ACKR3, ACP5, ACSL3, ACTA2, ACTB, ACTC1, ACTG1, ACTG2, ACTN1, ACTN4, ACYP1, ADAM12, ADAMTS1, ADAMTS10, ADAMTS12, ADAMTS4, ADAMTS6, ADAP2, ADARB1, ADCY5, ADD3, ADGRF5, ADGRG2, ADGRL3, ADIRF, ADISSP, ADK, ADRA2A, AEBP1, AFDN, AGO3, AGRN, AGT, AGTRAP, AHI1, AHNAK2, AHR, AIF1L, AK1, AKAP1, AKAP12, AKAP13, AKAP6, AKAP9, AKR1C1, AKR1C2, AKR7A2, ALDH1B1, ALDH2, ALKBH7, AMIGO2, ANAPC11, ANAPC15, ANAPC16, ANGPT1, ANGPT2, ANGPTL1, ANGPTL2, ANGPTL5, ANK2, ANK3, ANKH, ANKRD10, ANKRD35, ANKS1B, ANO1, ANP32B, ANTXR1, ANXA1, ANXA2, ANXA4, ANXA5, ANXA6, AOC3, AOPEP, AP2S1, APBB2, APLP2, APOE, AQP1, ARF5, ARHGAP15, ARHGAP22, ARHGAP24, ARHGAP26, ARHGDIA, ARHGDIB, ARHGEF10L, ARHGEF25, ARID5B, ARL2, ARL2BP, ARL3, ARL4C, ARL6IP4, ARL6IP5, ARLN, ARMC9, ARMCX3, ARPC1A, ARPC1B, ARPC2, ARPC3, ARPC4, ARPC5, ARTN, ASAP1, ASAP3, ASPN, ATF3, ATP1A2, ATP2B1, ATP5F1C, ATP5F1D, ATP5F1E, ATP5MC2, ATP5MC3, ATP5ME, ATP5MF, ATP5MG, ATP5MJ, ATP5MK, ATP5PD, ATP5PF, ATP5PO, ATP6V0E1, AVPR1A, B4GALT1, BACH2, BAG2, BASP1, BAX, BBLN, BCAM, BCAT1, BEND6, BGN, BHLHE40, BICC1, BLTP3B, BLVRB, BMP1, BMP8A, BNC2, BOLA3, BRD2, BRI3, BST2, BTG1, BTG2, C11orf96, C12orf57, C12orf75, C1GALT1, C1QBP, C1QTNF1, C1QTNF3, C1QTNF4, C1QTNF6, C1R, C1S, C1orf122, C2, CA12, CAB39L, CABIN1, CACNA1A, CACNA1H, CACNB2, CADM1, CALD1, CALM1, CALM2, CALR, CALU, CAMK1D, CAMK2G, CAMTA1, CAP1, CAP2, CAPG, CAPS, CAPZA2, CAPZB, CARHSP1, CARMIL1, CASQ2, CAV2, CAVIN3, CBX6, CCDC102B, CCDC107, CCDC28B, CCDC3, CCDC71L, CCDC80, CCL2, CCL8, CCN1, CCN2, CCN3, CCN5, CCND1, CCNL1, CD109, CD151, CD248, CD276, CD36, CD40, CD44, CD47, CD59, CD63, CD70, CD9, CDC42, CDC42EP5, CDH11, CDH13, CDH23, CDH6, CDK14, CDK18, CDK2AP1, CDK2AP2, CDKN1A, CDO1, CDON, CEBPB, CEBPD, CELF2, CEMIP, CEP112, CERCAM, CFD, CFH, CFHR1, CFL1, CFL2, CH25H, CHCHD10, CHD1, CHI3L1, CHI3L2, CHIC2, CHLSN, CHMP2A, CHMP4A, CHN1, CHST2, CHURC1, CIAO2B, CILP, CILP2, CIMAP3, CKAP4, CKB, CKMT2, CLDND1, CLEC11A, CLIC1, CLMN, CLMP, CLSTN2, CLU, CMTM3, CNBP, CNN1, CNTN4, COL11A1, COL12A1, COL14A1, COL15A1, COL16A1, COL18A1, COL1A1, COL1A2, COL21A1, COL3A1, COL4A1, COL4A2, COL5A1, COL5A2, COL5A3, COL6A1, COL6A2, COL6A3, COL8A1, COL8A2, COLEC12, COLGALT2, COMMD7, COMP, COPRS, COPS6, COPZ2, CORO1B, COX14, COX17, COX20, COX4I1, COX4I2, COX5A, COX5B, COX6A1, COX6C, COX7A1, COX7A2, COX7B, COX7C, COX8A, COXFA4, COXFA4L2, CPB1, CPE, CPED1, CPM, CPXM2, CRABP2, CRIM1, CRIP1, CRIP2, CRISPLD1, CRISPLD2, CRLF1, CRTAC1, CRTC3, CRY1, CRYAB, CSDE1, CSF1, CSGALNACT1, CSMD2, CSPG4, CSRNP3, CSRP1, CSRP2, CST3, CSTB, CTDSPL, CTHRC1, CTNNA3, CTSB, CTSC, CTSH, CTSK, CTSZ, CTXN1, CUTA, CX3CL1, CXCL12, CYB5R3, CYBA, CYBRD1, CYC1, CYFIP2, CYGB, CYP1B1, CYP27A1, CYS1, CZIB, DAB2, DACT3, DBI, DCBLD2, DCN, DDIT3, DDT, DDX21, DDX24, DDX3X, DDX5, DENND2A, DENND4A, DEPP1, DES, DGKG, DGKI, DHRS7, DIO2, DIXDC1, DKK3, DLC1, DLG2, DMD, DMPK, DNAJA1, DNAJB1, DNAJB4, DNAJC19, DNAJC4, DNM1, DOCK10, DOCK7, DPM3, DPP4, DPP7, DPT, DPYSL3, DSEL, DST, DSTN, DTNA, DUSP1, DYNLL1, DYNLRB1, DYNLT1, ECE1, ECH1, ECHDC2, ECM1, ECRG4, EDIL3, EEF1B2, EFEMP1, EFEMP2, EFHD1, EFNA5, EFNB1, EGFLAM, EGR1, EHBP1L1, EHD2, EIF4A2, EIF4E2, EIF4EBP1, EIF5, ELAPOR2, ELF1, ELMO1, ELN, ELOB, ELOVL1, EMILIN1, EML1, EMP1, EMP3, ENO1, ENPEP, ENPP1, ENPP2, ENTPD1, EPAS1, EPB41L1, EPB41L2, EPHA2, EPHX1, EPRS1, EPS8, ERGIC1, ERGIC3, ERLEC1, ESAM, ESD, ETS2, EVA1B, EVI2A, EXOC6B, EZR, FABP3, FABP4, FABP5, FADS3, FAM107B, FAM114A1, FAM13C, FAM162B, FAM180B, FAM20C, FAM3C, FAP, FAT1, FAT4, FAU, FBLN1, FBLN2, FBLN5, FBN1, FBXL22, FBXL7, FBXO32, FCGRT, FGF18, FGF7, FGFBP2, FGFR1, FHL1, FHL2, FHL3, FHL5, FHOD1, FIBIN, FILIP1, FILIP1L, FJX1, FKBP10, FKBP1A, FKBP9, FLNA, FLRT2, FMNL2, FMO2, FMOD, FN1, FNBP1L, FNDC1, FNIP2, FOS, FOSB, FOSL2, FOXC1, FOXS1, FRK, FRMD4A, FRMD4B, FRMD6, FRY, FRZB, FSCN1, FSTL1, FTH1, FUS, FXYD1, FXYD5, FXYD6, G0S2, GADD45A, GADD45B, GADD45G, GALNT1, GALNT15, GALNT5, GAPDH, GAS1, GAS6, GAS7, GEM, GFRA1, GGT5, GHITM, GJA1, GJC1, GLDN, GLI3, GLIPR2, GLT8D1, GLT8D2, GLUL, GMDS, GMFG, GNG11, GNPDA1, GOLGA4, GOLM1, GOLM2, GPC1, GPC6, GPM6B, GPNMB, GPR155, GPRC5C, GPSM2, GPX8, GRIN2A, GRN, GSTO1, GSTP1, GUCY1A2, GUCY1B1, GXYLT2, GYPC, H2AJ, H2AZ1, H2AZ2, H3-3A, H3-3B, H4C3, HABP4, HACD1, HADH, HAPLN3, HAS1, HCFC1R1, HDLBP, HES1, HES4, HEXA, HEXIM1, HEY2, HEYL, HGF, HIC1, HIF1A, HIGD1A, HIGD1B, HINT1, HIVEP2, HLA-B, HLA-E, HMCN1, HNRNPU, HOMER3, HOPX, HRCT1, HRH1, HRH2, HSD3B7, HSDL2, HTRA1, HTRA3, HYCC1, HYI, IAH1, ICMT, ID1, ID2, ID3, ID4, IER2, IER3, IER5L, IFI16, IFI27, IFI27L2, IFITM1, IFT81, IGF1, IGFBP2, IGFBP4, IGFBP5, IGFBP6, IKBIP, IL1R1, IL32, ILK, INF2, INPP5A, IRAG1, IRF1, ISLR, ISM1, ISOC2, ITGA1, ITGA10, ITGA11, ITGA3, ITGA7, ITGA8, ITGAV, ITGB1, ITGB5, ITGB8, ITGBL1, ITIH3, ITIH5, ITM2A, ITM2B, ITM2C, ITPK1, ITPR2, ITPRIPL2, JAG1, JDP2, JOSD2, JPH2, JUN, JUNB, JUND, KANK1, KANK2, KAZN, KCNA5, KCNAB1, KCNE4, KCNJ8, KCNMA1, KCNMB1, KCNQ5, KCNT2, KDELR1, KDELR2, KDELR3, KIAA1671, KIF13B, KITLG, KLF2, KLF4, KLF9, KLHL23, KRT10, KRT18, LAMA2, LAMA3, LAMA4, LAMA5, LAMB1, LAMC1, LAMP1, LAMP2, LAMTOR2, LAPTM4B, LBH, LDB3, LDHA, LDHB, LDLRAD4, LDOC1, LGALS1, LGALS3, LGALS3BP, LGI2, LGI4, LHFPL2, LIMCH1, LIMD2, LIMS2, LINGO1, LMAN1, LMAN2, LMOD1, LNX1, LOX, LOXL1, LOXL2, LPAR1, LPCAT2, LPL, LPP, LRP1, LRRC10B, LRRC15, LRRFIP2, LRRN4CL, LSM7, LSP1, LTBP1, LTBP2, LUM, LXN, LY6E, LZTS1, MAFB, MAFF, MAGED1, MAGED2, MAGI2, MAMDC2, MAN1A1, MAN2A1, MAP1B, MAP3K20, MAP3K7CL, MAP4K4, MARCHF2, MARCHF3, MARCKS, MARCKSL1, MARK1, MARVELD1, MATN2, MAZ, MBOAT1, MCAM, MCTS1, MCUB, MDK, MEF2C, MEGF6, METRN, METRNL, METTL5, MFAP2, MFAP4, MFAP5, MFGE8, MGAT4B, MGLL, MGP, MGST1, MGST2, MGST3, MICAL1, MICAL3, MICOS10, MICOS13, MICU3, MIDN, MIF, MINDY2, MMP11, MMP14, MMP2, MOB2, MPG, MPP7, MPZL1, MRC2, MRGPRF, MRPL12, MRPL18, MRPL20, MRPL33, MRPL57, MRPS6, MSRB1, MSRB3, MT1A, MT1F, MT1X, MT2A, MTLN, MXRA5, MXRA8, MYC, MYDGF, MYH10, MYH11, MYL12A, MYL6, MYL9, MYLK, MYO10, MYO1B, MYO1D, MYOCD, MYOM1, MZT2B, NAA10, NAA38, NAALADL2, NABP1, NAMPT, NAV1, NAV2, NBL1, NCKAP5, NCOA7, NCS1, NDFIP1, NDUFA1, NDUFA11, NDUFA12, NDUFA13, NDUFA3, NDUFAF8, NDUFB1, NDUFB10, NDUFB11, NDUFB2, NDUFB5, NDUFB7, NDUFB8, NDUFB9, NDUFC1, NDUFS5, NDUFS6, NDUFS8, NDUFV2, NECTIN2, NES, NET1, NEXN, NFASC, NFATC2, NFE2L2, NFIA, NFIB, NFIL3, NFIX, NFKBIA, NFKBIZ, NGFR, NIBAN1, NICOL1, NID1, NID2, NIPSNAP2, NKD1, NME1, NMNAT2, NNMT, NOL3, NOP10, NOTCH2, NOTCH3, NOVA1, NPAS3, NPC2, NPDC1, NPNT, NPY1R, NR2F2, NR4A1, NR4A3, NRARP, NREP, NRGN, NRP2, NRXN3, NT5C, NT5C3B, NT5DC1, NT5DC2, NT5E, NTF3, NTN1, NTN4, NTRK2, NTRK3, NUCB1, NUCB2, NUFIP2, NUPR1, NUTF2, OAF, OGN, OLFML2A, OLFML2B, OLFML3, OMD, OR51E1, OSBPL1A, OSMR, OST4, OSTC, OSTF1, P4HA1, P4HA2, P4HA3, P4HB, PABPC1, PAG1, PALM2AKAP2, PALS2, PAM, PAMR1, PAPSS2, PARM1, PARVB, PAWR, PBXIP1, PCBD1, PCOLCE, PCOLCE2, PCSK5, PDE3A, PDE4D, PDE4DIP, PDE5A, PDGFC, PDGFD, PDGFRA, PDGFRB, PDGFRL, PDIA6, PDK2, PDK3, PDLIM2, PDLIM3, PDLIM4, PDLIM5, PDLIM7, PDPN, PDZD2, PEBP1, PERP, PFKP, PFN1, PFN2, PGF, PGK1, PGLS, PGM1, PGM5, PHB1, PHLDA1, PHLDA2, PHLDA3, PHLDB2, PHTF2, PID1, PIEZO2, PIM1, PKM, PLA2G2A, PLAAT3, PLAC9, PLAGL1, PLAUR, PLCG2, PLCL1, PLEKHA1, PLEKHA5, PLEKHO1, PLIN3, PLN, PLOD1, PLOD2, PLP2, PLPP3, PLPPR4, PLS3, PLTP, PLXDC1, PLXDC2, PLXNA2, PMEPA1, PMP22, PNRC1, PODN, PODNL1, PODXL2, POLR2I, POMP, POSTN, PPDPF, PPFIBP1, PPIA, PPIB, PPIC, PPM1L, PPP1CA, PPP1CB, PPP1R12A, PPP1R12B, PPP1R12C, PPP1R14A, PPP1R14B, PPP1R15A, PPP1R15B, PPP1R3C, PPP2R2B, PPP2R3A, PPP3CA, PPP4C, PRCP, PRDM16, PRDX4, PRDX5, PRELID1, PRELP, PRG4, PRKAG2, PRKAR2B, PRKG1, PROS1, PRPH, PRR16, PRRX1, PRSS23, PRXL2A, PSAP, PSD3, PSMB6, PSMC5, PTGER1, PTGER3, PTGFR, PTGFRN, PTGIS, PTK2, PTMA, PTMS, PTN, PTP4A3, PTPN14, PTPRD, PTPRE, PTRHD1, PTTG1IP, PXDN, PYCARD, PYCR1, RAB11FIP1, RABAC1, RABGAP1L, RAD23A, RAI14, RALA, RALY, RAMP1, RANBP9, RAP1B, RARRES1, RARRES2, RASGRP2, RASL11A, RASL12, RASSF3, RBM24, RBP4, RBPMS, RBPMS2, RBX1, RCAN2, RCN3, REEP1, REEP3, RER1, RERGL, RETREG1, REV3L, REXO2, RFLNB, RFTN1, RGCC, RGS16, RGS3, RGS4, RGS5, RGS6, RHOB, RHOBTB3, RHOC, RHOD, RIN2, RNASEH2C, RND3, RNF13, RNF130, RNF144A, RNF150, RNF152, ROBO2, ROCK1, ROR1, RORA, RRAD, RRAS, RRBP1, RSPO2, RSRP1, RSU1, RTL8A, RUNX1, RUNX2, RYR2, S100A10, S100A11, S100A13, S100A16, S100A4, S100A6, S1PR3, SACS, SASH1, SAT1, SBDS, SBSPON, SCARA3, SCARA5, SCARB2, SCN4B, SCOC, SCRG1, SCX, SDC1, SDK1, SEC11C, SEC61B, SEC61G, SELENOK, SELENOM, SELENOP, SELENOS, SELENOW, SEM1, SEMA3C, SEMA5A, SEMA6D, SEPTIN10, SEPTIN11, SEPTIN4, SEPTIN6, SERF2, SERPINA5, SERPINB1, SERPINE1, SERPINE2, SERPINF1, SERPING1, SERPINH1, SERTAD1, SERTAD4, SESTD1, SEZ6L2, SFRP1, SFRP2, SFRP4, SGCA, SGCD, SGIP1, SH3BGR, SH3BGRL, SH3BGRL3, SH3BP5, SH3D19, SH3KBP1, SH3PXD2B, SH3RF3, SIPA1L1, SIPA1L2, SIVA1, SKP1, SLC25A4, SLC25A5, SLC29A1, SLC2A5, SLC35F1, SLC38A1, SLC38A2, SLC39A14, SLC40A1, SLC41A2, SLC44A1, SLC6A6, SLC7A2, SLC8A1, SLC9A9, SLCO3A1, SLIT3, SLMAP, SLN, SLX9, SMARCB1, SMIM10, SMIM12, SMOC1, SMTN, SNAPC5, SNCG, SNED1, SNRPN, SNTA1, SNX6, SNX9, SOCS3, SOD1, SOD2, SOD3, SON, SORBS1, SORBS2, SORT1, SOX4, SOX5, SOX6, SPARC, SPARCL1, SPATS2L, SPCS2, SPEG, SPOCK1, SPON1, SPON2, SPTBN1, SRI, SRM, SRPX, SRPX2, SRSF3, SRSF5, SRSF7, SSC5D, SSPN, SSR2, SSR3, SSR4, SSTR2, STAT3, STEAP1, STEAP1B, STEAP2, STEAP4, STK38L, STMP1, STOM, SUB1, SUGCT, SURF1, SURF4, SUSD5, SVIL, SYNDIG1, SYNE1, SYNE2, SYNGR2, SYNM, SYNPO, SYNPO2, SYPL1, TAGLN, TAGLN2, TANC2, TBC1D1, TBX2, TCIM, TENT5B, TES, TFPI, TGFB1I1, TGFBI, TGFBR3, TGM2, THBS1, THBS2, THBS3, THBS4, THY1, TIMM13, TIMM8B, TIMP1, TIMP2, TIMP3, TIPARP, TKT, TLE2, TLN1, TM4SF1, TMBIM4, TMED10, TMED9, TMEM131L, TMEM176A, TMEM176B, TMEM204, TMEM219, TMEM258, TMEM38B, TMEM45A, TMEM47, TMEM98, TMOD1, TMSB10, TMSB4X, TMT1A, TMX4, TNC, TNFAIP3, TNFAIP6, TNFRSF11B, TNFRSF21, TNFSF10, TNS1, TNS3, TNXB, TOMM7, TP53I11, TP53I13, TPD52L1, TPM1, TPM2, TPM4, TPPP3, TPRG1, TPST1, TRABD2B, TRAM1, TRIB2, TRMT112, TRPC6, TRPS1, TSC22D1, TSPAN15, TSPAN2, TSPAN5, TSPO, TSPYL2, TTC3, TTLL7, TUBA1B, TUBA1C, TUBA4A, TUBB4B, TUSC1, TUSC3, TXNDC17, TXNIP, TXNL4A, UACA, UAP1, UBA2, UBB, UBE2Q2, UBE2S, UBL3, UBL5, UQCR10, UQCR11, UQCRB, UQCRH, UQCRQ, UROS, UST, UXT, VAT1, VCAM1, VCAN, VCL, VDAC3, VEGFA, VGLL3, VIM, VKORC1, VMP1, VPS13D, VWA1, VWC2, WBP2, WDR1, WFDC1, WFDC2, WIPF1, WNT5B, WTIP, WWTR1, XBP1, XG, YBX1, YBX3, YIF1A, YWHAQ, ZBTB16, ZBTB20, ZBTB46, ZBTB7C, ZDHHC20, ZEB1, ZEB2, ZFAND1, ZFHX3, ZFHX4, ZFP36, ZFP36L1, ZFYVE21, ZNF106, ZNF385D, ZNF521, ZNF704, ZNF827, ZNHIT1, ZYX
